Paper: PMC10873349
Source: Rummagene, which extracts columns of genes from supplementary tables. Genes are given as human symbols even where the study used another organism, and not in the table's order.

Column: 41598_2024_Article_54438.nxml-Table_1-ID
Genes (6): ACKR2, CENPX, DIO2, DIO3, MAB21L3, UBA7
